Paper: PMC13781776 (part 2 of 3)
Source: Rummagene, which extracts columns of genes from supplementary tables. Genes are given as human symbols even where the study used another organism, and not in the table's order.

Column: 41598_2026_64286_MOESM1_ESM.xlsx-231-Unnamed_2
Genes (1290): SSBP1, NSDHL, NDUFA5, PSMB5, TRIM25, SURF4, DCXR, SLC44A2, CLPTM1, PTCD3, PAFAH1B1, MYH10, STT3A, MT-CO2, TSFM, UGGT1, ACYP1, LAMC1, CERS2, GPC1, TOR1AIP1, NDRG1, BST2, ADAM10, RAB7A, NDUFB4, PSMA6, VCP, RRAS, SLC39A10, DLG1, CD47, PSMA1, SLC2A1, HNRNPR, PRDX4, SRSF1, MRPS15, F11R, PGRMC1, EPS15L1, PPP3R1, RPL9, DNM2, CPNE8, RPL18A, SLC2A14, GNG10, LSR, CYCS, DDX5, COX7A2, GSTP1, CPOX, VARS1, BAX, TUBB6, CLIC4, ATP2B4, IMPDH1, GBA1, PHB1, MTHFD1L, IGF2R, TNIK, SNTB2, RPS12, LAP3, TOMM6, DNAH9, ALDH2, XPNPEP3, LACTB, LMNB2, CDC42, EEF1E1, DEFA1, ARL1, ATP5PB, ITIH2, SUN2, TMBIM1, YES1, SFN, TM9SF2, SOD2, PRKDC, PLSCR1, ACTN1, RALB, TXNL1, HSD17B11, MELTF, ARPC4, ATP5MF, ANXA7, PDHX, GNB4, HARS1, RPN2, PSMB6, CSNK2B, RBBP4, PSMA5, ANTXR2, RAB21, DHCR7, S100A6, PSMD2, OTUB1, PLEC, MOB1B, PGLS, HSP90AB1, GNA11, ATP6V1A, PSMB2, SPCS2, IPO5, RALA, GNA13, RAB18, SERPINH1, SH3BGRL3, PSMA2, PFDN2, TMEM87A, CD274, PFKL, PSMC5, CPD, LRRC59, SYPL1, ACAA1, PLOD2, DSTN, YWHAG, UQCRC1, GDI2, CNP, SUN1, RPLP2, SCRIB, U2AF2, HSD17B10, SFXN3, MESD, PGRMC2, NRAS, HFE, SLC25A1, ALG2, CLIC1, ACTB, MTHFD1, GPD2, ATP5F1A, GALNT2, FOLR1, VDAC3, PSMB8, CCT6A, CD63, LIN7A, HSPA8, MYO1D, PEBP1, UBE2V1, ACTN4, PSMA3, PSMD12, AHSG, GOT1, CFL1, PSME1, ATP6AP2, LMAN1, GIT1, NT5E, SLC1A5, ERH, UROD, EMC1, TUBA8, SCARB2, RAB34, RPS13, CYB5A, NDUFV1, PLXNB2, UQCRC2, CHMP4B, SRM, SYNGR2, OLA1, H1-4, RHOC, PRAF2, POR, MYH9, PRC1, AP2B1, DKK1, ATP5PO, KIF23, PSMD7, ANXA3, ABCG2, TNC, SLC6A14, ITGA6, GDI1, MTCH2, MAPK1, PTGFRN, APP, ECH1, CD59, BAG3, C4A, ADH5, ATP6V0D1, ETFB, RPL19, EIF3A, PPP2CA, EMC2, ALB, CCT2, SQSTM1, BCAM, RPL18, PLG, PZP, PPA2, PAFAH1B2, CAPNS1, TSPAN6, PSMC4, RPL13, NAMPT, CNPY3, CNDP2, CAP1, TPM4, RDX, YKT6, TMEM43, RPS3A, CD81, SEC23B, RETSAT, HLA-B, DSG1, CANX, DAP3, RPL12, SLC25A4, GAPDH, QPCTL, DHX9, H2AZ1, SEC23A, ATP1B1, PPP1CB, PRDX2, STX8, DSP, RPL13A, ALDOA, TMED9, TMOD3, ST13, MARCKS, CPNE1, PSMC1, PRSS23, CLDN4, SULT1A1, CLU, NUCB2, PDIA4, MDH1, SPTAN1, MBLAC2, ACAD9, AFP, PODXL, TPM1, ACTG1, S100A13, ALDOC, GRPEL1, TM9SF4, MANBA, HACL2, FARSB, FUT8, YWHAZ, GOT2, GNB1, DPM3, TARS1, LAMTOR5, COL8A1, DLAT, IDH2, TOMM40, RPL24, SERPINA1, HSPE1, TIMM8A, PPP2R1A, DBI, IST1, VAPA, VCL, AP2A1, MRPL3, RPL27, VDAC2, GNB2, MLEC, TNPO1, JUP, IGFBP7, COPB2, TXN, GNAQ, HNRNPM, ADRM1, RANGAP1, FSCN1, AGRN, CYB5R1, ERP29, FARSA, NDUFS3, DLST, HADHB, RAB10, PPP1CC, HABP2, TMED5, SEC22B, MFGE8, EEF1A1, ANXA6, COX20, SGPL1, LSS, PICALM, EHD2, CYB5R3, TRPM4, TGFBR2, NONO, HEBP1, RPS11, STK26, TOMM5, SLC35B2, ATP2A2, UBE2K, RAP1B, DHCR24, CAV1, LAMP1, RPS10, SACM1L, TMED4, AP1B1, CA12, CCT5, TM9SF1, F10, PEPD, GABARAPL2, PARK7, RACGAP1, LPCAT1, HYOU1, ASNS, TMEM109, EGFR, RPL8, NME1, CASK, HPCAL1, MYO1C, NACA, EDIL3, TAP2, CORO1B, EIF2S1, CXADR, CCN2, NDUFV2, NDUFA6, TWF1, RPLP1, RPS2, CCT7, HLA-DRA, DCTN3, PABPC1, CD44, TMX1, H3C1, PRDX6, CDK1, FKBP2, LGALS1, TGM2, RAB11B, GLRX3, RPS9, GGT5, CSRP1, ATP5PF, COLGALT1, DDB1, NARS1, FKBP9, CKMT1A, FLOT1, GPI, THSD4, SLC7A5, LDHB, RPS5, MYL12B, HK2, SIGMAR1, CD55, HSPA9, CAPRIN1, HTATIP2, COTL1, RPL10, ARPC5, IPO7, RPL35A, GNAI3, PRNP, RPL23, RAB6A, DYNLRB1, SRPRB, ANXA2, PITRM1, APLP2, PRKCA, CCT4, LNPEP, DMD, TFG, F3, AP2M1, HK1, RUVBL2, CLTC, HNRNPA2B1, TFAM, HM13, PDCD6IP, PSMA7, CYRIB, PA2G4, ERMP1, EIF3K, NDUFA12, STT3B, ATP5MG, H3-7, PMPCB, TOP1, CD46, PAK2, NCEH1, HEXB, GMFB, PRKCSH, EIF2S3, DDX17, UQCRH, PCBP1, CTSD, CSTB, CYB5B, RPS19, DCTN2, VAMP8, TSPAN8, HTRA1, MRPL13, RRBP1, TXNRD1, EIF5, UFM1, PI4K2A, ADK, TUBA1A, WARS1, EBP, TM9SF3, GPRC5A, NSF, TUFM, ATP5PD, ARF5, RPSA, EEF1A2, DNAJA2, GSTO1, CACYBP, EMD, FN1, RAB31, AHNAK, STOM, MPDU1, SLC29A1, COPB1, ABCC1, UBE2L3, FASN, DNAJC5, HSPA5, HNRNPH3, GUSB, UQCRFS1, DDX39B, SLC75A1, TMED7, ILF2, FDPS, CDC50A, EIF3L, SETSIP, PIGT, CAPZA1, YWHAQ, CNN3, MBOAT7, TCP1, PPP3CA, MYDGF, ADAM9, PSMB9, RCN1, CKAP4, PSMB7, ACSL3, ADSL, SLC3A2, ARPC2, CCN1, SRP68, BAG2, PPIA, TPD52L2, SQOR, PVR, ALCAM, CD151, XRCC5, CD9, CAPG, GNAS, BASP1, ERLIN2, TMEM94, ENG, HPRT1, OGDH, FBP1, ECI1, GGCT, VASP, DNAJB6, GART, DYNC1I2, SLC30A1, EIF3CL, SEPTIN7, SLC25A24, P3H1, EIF3M, DPM1, ANXA1, EEF2, CSE1L, CFL2, RARS1, COL18A1, IARS1, MCAM, GLOD4, RPS6, M6PR, NDUFA8, DYNC1H1, ITPR3, THBS1, COL4A2, NIT2, HRNR, SERPINB1, SSR4, EIF4B, RTN4, MOGS, GSTM3, LRRC8A, PAICS, AP1M1, SERINC1, ALDH1B1, RPL10A, MRPS5, SPCS3, AGPS, IGFBP2, RAC2, PCBP2, MRPS31, IVD, CCT3, ATP8B1, TMEM160, PROM2, AIMP1, CLTA, TRAPPC3, SLC44A1, HNRNPA1, FKBP3, TMEM33, BSG, ACAT1, SLC16A2, HINT1, EEF1G, DHRS7, LONP1, ABHD10, SLC9A1, ITFG1, YWHAB, ANP32A, MRPL50, RPL7A, S100A16, APOB, NIBAN1, GLMN, HSP90AA1, ITGB1, IARS2, EIF3F, PDIA3, CD58, FTH1, GRN, TPM3, SDC4, PLAT, PYGB, NCKAP1, LDLR, RFTN1, CCDC47, MYO6, ATP6AP1, WDR77, SLC25A10, RP2, CAND1, RPL27A, DERL1, EHD4, PFDN6, SF3B3, LLGL2, MAN2A1, FTL, DDOST, RTCB, SERPINB6, STMN1, DPYSL2, PYGL, RPL28, AHCY, PSMA4, DDAH2, VBP1, F5, NAPA, SAMM50, ACTR2, CDH1, STX3, PYCR2, GBE1, CAPZA2, ASS1, CALR, FBLN1, SLC25A11, IDH1, PSMD14, ARF6, GLUD1, RPL11, WDR1, RAB8B, SERPINC1, SCAMP2, HSPA1B, ESYT1, APOD, RPS16, PLIN3, ACADVL, TXNDC17, TPBG, MARS1, APOO, OS9, ERP44, AARS1, SFXN1, ADGRE5, NPTN, RPS8, SNRPD2, ERGIC3, PSMD1, RPS26, EPHX1, PRDX5, RPS3, RACK1, ARL6IP5, GARS1, RBM14, IKBIP, HSDL2, MUC5AC, LBR, TMEM205, COX4I1, PRDX3, DNAJB11, SLC16A3, SARS1, HLA-C, VAMP7, HGS, CORO1C, TLN1, ENDOD1, SLC35F6, PSMC6, RPL6, PDHB, DECR1, SEC11A, KCTD12, NDUFB10, ACTN3, COL5A1, LAMP2, CSNK2A1, ZDHHC5, S100A11, LIN7C, RPS14, AKR1B1, ANXA4, MTOR, PTBP1, TIMP3, EEF1D, PSAT1, CD276, CAMK2D, LTA4H, APRT, CCT8, DDX3X, AKR1C3, CISD2, SSR1, LTF, SEC61A1, HSPG2, SOD1, SKP1, PDLIM1, GSS, TAGLN2, NUCLEOLIN, NAP1L1, PSMD11, MYL6B, C1QBP, NCSTN, MACROH2A1, RPS18, PDP1, GNG5, PIGS, MT-ATP6, HLA-DRB1, PSMB3, MRPL1, PSME2, LOXL2, CAPZB, H2BC12, TUBB4B, TIMM9, RAB3D, MYADM, MME, CLIC5, CTNNB1, GOLGA7, SND1, ARPC3, AP1G1, CHMP1B, BRK1, CAPS, ENO1, USP5, ATIC, NME2, S100A14, BLMH, ETF1, ENPP1, SDC1, ABCD3, CALM3, TACSTD2, ATAD3A, ZDHHC20, ECE1, NECTIN2, PC, APMAP, FAM3C, ATP5F1D, S100A10, SERPINF1, ERO1A, PIP, PITPNB, ALDH18A1, SLC17A5, SLC25A6, SMPDL3B, CAD, PRMT5, HNRNPK, CNNM3, MRPL12, APOH, ARPC1B, UQCRB, NDRG3, H2AC11, DNAJA1, SNRPD3, LDHA, RAB14, HBG1, VTA1, HSPD1, RPLP0, YARS1, HSPB1, CS, DAD1, RER1, XRCC6, NPEPPS, TMEM106B, UBE2N, ESYT2, MTPAP, RAN, MRPS22, CD82, COPG1, ATP2A3, FLNB, KIF14, LAMTOR1, RAP2C, LGALS3, CDS2, ITGA3, SLC38A2, REXO2, NPC2, ATP8A2, PADI2, RPL14, MMP14, ARCN1, ECHS1, PLOD1, DDAH1, SH3BGRL, RAP2B, FLNC, ICAM1, DPP3, HMGA1, SLC7A1, EIF5A, CNPY2, MYOF, RPL32, TNIP1, SUPT16H, VAMP3, RAB2A, CPPED1, HEXA, EIF4A1, HSP90B1, ITGA2, UGP2, TOR1AIP2, GLB1, ATL3, LMAN2, PSMD5, GNG7, ERGIC1, ARHGDIA, KPNA2, CHP1, TMEM165, VKORC1L1, PDCD10, TBCA, SLC25A13, DCTN1, HSD17B12, GOLM1, BANF1, ITGB4, TSG101, SMS, TIMM44, SRI, ALDH7A1, ARPC1A, SOAT1, LAMA5, CAPN1, MAP1LC3B2, SERPINE1, G3BP2, NIBAN2, PLS3, PRPS1L1, HBD, NDUFS1, HNRNPU, HNRNPD, GTPBP4, ATP2B1, PRDX1, PPIB, PHB2, GSR, CAVIN1, ALDH9A1, IMMT, STEAP3, PDIA6, TPD52, TPI1, NUCB1, TUBB, HNRNPF, ACLY, GLO1, VPS35, DSG2, NENF, CPT1A, TMED10, ADAM15, GGT1, MRPS7, NCLN, EIF4G1, LASP1, MRPS27, GALK1, YBX1, FLNA, NHERF1, NOMO1, RPL4, FLOT2, PTK7, NUP155, ARL8B, GRSF1, SNRPB, EEF1B2, RPL15, COX5B, ARPC5L, PSMB10, PTPRJ, NDUFA9, AGR2, MARCKSL1, CAPN2, PACSIN3, PSMD4, CLDND1, S100A4, RPL23A, COX5A, SLC25A3, SAR1A, EIF3B, CPNE3, PSMD13, SCAMP3, MAN2B1, DCD, P4HB, CHMP3, FKBP1A, NANS, GCN1, H2BC11, ATP5ME, PCYOX1, CDC37, SLC5A6, BNIP3, ITGA5, ACTR3, HSPA4, TAP1, BLVRB, HNRNPC, MICOS10, THEM6, EPHA2, RAC1, SUB1, STX7, IGF1R, EIF3E, PPIF, PSMC3, MTDH, COPS3, CAV2, ECI2, RTN3, HSD17B4, PPIC, F2, MAP1B, FARP1, RAB35, DLD, TECR, PLXNA1, DYNC1LI1, SDCBP, RPS4X, G6PD, POTEI, IQGAP1, TFRC, PRMT1, SDHA, DNAJC11, EHD1, SHMT2, LAMB1, STOML2, A2M, GLRX, PGAM1, PLSCR3, IMPDH2, ATP6V1G1, ANXA11, CLEC3B, TUBA4A, PTGES, SEPTIN2, CTNNA1, PFN1, NDUFB9, PTPRE, TOMM22, DDT, GSN, AK4, NUP93, PLP2, QSOX1, H2AX, AHCYL1, C3, RPS27A, ATP6V1E1, TALDO1, TAPBP, NDUFS5, RUVBL1, SUCLA2, PSAP, GET3, SLC25A5, PFKP, COPE, SLC1A4, LMNA, PPP1CA, MCCC2, GNAI2, COPS4, RAB5A, IGSF8, PAFAH1B3, ERLIN1, EIF3D, RAB5C, LRPPRC, RRAS2, ACTC1, COPA, ZMPSTE24, MYO1B, STX4, RPS7, SEPTIN11, NPM1, MSN, KRAS, CYP51A1, PSMD3, GFPT1, MRPL15, RAB5B, PDCD6, TMSB4X, STIM1, PGD, CTNND1, DBN1, RPL22, ABCB7, STIP1, SYNCRIP, SNAP23, SCAMP4, XPNPEP1, NUTF2, SMPD4, TGOLN2, ANO6, RPS20, SCP2, TRAP1, VIM, PKM, EPHB3, SSRP1, STXBP3, NCAM2, IDI1, EMC7, ANO1, GNAI1, SPTBN1, EEA1, PIGU, RPL3, VAT1, PRXL2A, ARF3, LGALS3BP, YWHAH, PIP4P1, MVP, CDC50B, ANXA5, PGM1, GC, ERG28, PTPRA, NRP1, SORT1, RAD23B, SEPTIN9, EZR, RPL30, NPC1, BCAP31, RPN1, RAB1B, ALDH3A2, RALY, ATP5F1B, CALB2, APEH, VDAC1, MYL6, MPZL1, PSMB4, MRPL37, ST14, PSMB1, TKT, PSME3, ERAP1, MDH2, FIS1, ITGAV, GANAB, CRTAP, UBA1, RAB23, AXL, CAT, ASPH, TMEM63A, ATP6V0A1, OXSR1, TXNDC5, ATP5F1C, S100A8, FAF2, ABI1, PSMD8, RPL7, B2M, DYSF, PGK1, HLA-A, DPP7, LMNB1, MUC1, YWHAE, KPNB1, COX6C, RHOD, KARS1, APOE, PRKAR2A, CYFIP1, DARS1, ATP1B3, PLCB3, ITGB5, CD74, MAPRE1, H4C1, GNG12, PPA1, CHMP5, APOM, CBR1, MYH14, CALU, ATP1A1, CDCP1, ARF4, SRC

Column: 41598_2026_64286_MOESM1_ESM.xlsx-361-Unnamed_2
Genes (1420): HADHA, GLS, PSMD12, UQCRH, PSME1, CAPZA1, TPBG, RRAS, GNB2, ECHS1, CDC37, TMEM33, MAN2B1, ERH, ACAD9, PPP1CA, TMED7, MYOF, ENO1, RABAC1, MAP1LC3B2, HSDL1, COPS8, RTN4, PLXND1, NUP155, MBLAC2, HTATIP2, PRKACA, SEPTIN11, TAP1, EIF3L, ATP6V1E1, HSP90AB1, CCDC47, ADGRE5, RNPEP, SLC25A1, MYO6, LMNB2, MT-ATP6, OLA1, ITFG1, LMAN1, HSPG2, SLC25A6, CFL2, ANO1, SNTB2, PGP, PTPRF, CCT6A, ARPC3, SUCLG2, HSD17B4, THEM6, RPL9, TSPAN14, ALDH9A1, FH, PDIA3, CDC50B, MCCC1, AGRN, ALCAM, PFN1, BKGD, CHMP2A, SSR4, PSMB10, PDXDC1, H4C1, RAB23, ANXA2, PSMD8, AP2B1, STAM2, ARPC1B, RPS25, DNAJC11, SPINT2, TUBA4A, ABCB6, TPI1, H2BC12, ARF3, MESD, PPIF, CALU, SORD, ASAH1, F11R, VAMP8, F2, BCAP31, COPS4, EEF1A1, ST13, CEACAM1, SRM, MRPL49, RPL11, RHOD, S100A14, RPL7A, RPS11, NME1, GSTM3, AGPS, PPP1CC, PRKDC, LAMTOR1, SLC25A24, EMC1, SLC75A1, MYADM, ANO6, IST1, AKR1A1, BLVRB, NME3, IDH3A, SSR1, IGF1R, TOP1, GAPDH, P2RX4, HADHB, GNS, IGF2R, HSP90AA1, UBE2N, CLDN3, XRCC6, HSD17B10, PFKL, CHMP1B, TGOLN2, DDX21, SDC1, PACSIN2, NDRG3, RPL23, C4A, CEACAM5, SLC17A5, HSPA5, TPM4, PRDX1, STIP1, GNB1, ABAT, SMPDL3B, EEF1E1, SNRPD2, SLC30A1, NDUFA13, MRPL44, PPP3CA, THBS1, H2BC11, PSMA4, EIF3I, TECR, ARF4, CD59, EMC7, RPL10, RAP2B, SF3B3, U2AF2, DAD1, PGRMC2, CFL1, H1-4, PA2G4, CDC50A, ATP6V1G1, ALDH2, HSPH1, GOLGA7, TUBA1A, MACROH2A1, TMEM205, CIB1, ACTR1A, TOMM6, COX5A, COXFA4L3, ACTR2, ITGA6, DLG1, PSMB4, APMAP, TWF1, MTX2, TPP2, NAPA, MMP14, PKP2, PKM, RELL1, NUDT5, EHD4, PDCD6IP, S100A11, PSMD1, MRPS27, PSMA5, CD58, RCN1, S100A16, COPS3, TMEM165, TMED9, SHMT2, EPHX1, GNG7, SPCS2, PACSIN3, NDUFA6, HNRNPU, DNAJC5, SLC25A11, MYH14, GSN, GLO1, BLMH, MRPS22, PTPA, YWHAQ, DHCR24, TUBA8, PHB2, EPRS1, AGR2, SERPINA1, MOB1B, PSMC6, APOH, ITGAV, HYOU1, HNRNPA3, RTN3, CXADR, CLIC6, PFDN6, GM2A, RAB5B, STOML2, CHP1, ARPC1A, RPL10A, RPL27, FTH1, SCRN1, CAPN1, PRSS23, PODXL, ADRM1, PSMD3, CAMK2D, PSMC2, GMFB, LTA4H, SMPD4, MYO18A, MOGS, EIF3A, RPL35A, HNRNPF, NPM1, DYNC1LI1, MUC5B, ATP1A2, USP5, NDUFA5, OAT, CDC42, COX6B1, TAP2, PTCD3, NDUFS1, FBP1, DERL1, SLC16A2, LAMB2, HNRNPH3, ATP5PO, MCCC2, EPS15L1, AARS1, SLC2A1, NDUFB4, LRPPRC, FLNA, MUC1, AHCY, ARPC2, ATP2A2, NPTN, GRN, TACSTD2, PSMA1, MAPRE1, PADI2, STX7, EBP, MRPL10, GRPEL1, POR, EIF3F, ATP5PB, HBD, ATP5F1D, MAN2A1, RPS20, HNRNPC, PAICS, ASPH, RAB7A, UROD, DDX3X, CYFIP1, PGRMC1, DDB1, TOMM40, UQCRC1, PSMD5, FAF2, ENO2, FIS1, DNAH9, GOT2, DNAJA2, CCT2, CAPNS1, H3-7, PRKCA, CLDN4, CAV2, ESYT2, RPL19, DARS1, MTHFD1, NPEPPS, LAP3, COX7A2, SNAP23, VANGL1, PSMD14, PDHB, ANXA3, PICALM, PGLS, ALDH16A1, TNC, CORO1B, VAT1, PSMA3, ALDH7A1, HABP2, CD9, ICAM1, HTRA1, RPS17, ENTPD2, DIABLO, NPC2, SURF4, BRI3BP, STK26, MRPL3, EEF1G, EIF5A, NAMPT, CNDP2, IQGAP1, PLEC, HNRNPK, IGSF3, YWHAB, RACK1, GNAQ, RAN, SUB1, PYGB, BANF1, ALDH3A2, S100A6, PAFAH1B1, RALB, MPP7, HNRNPM, ETFB, PLS3, ATP6AP2, DDOST, SLK, H2AX, RAB11B, RAB6A, G3BP2, COMMD10, GLRX5, ERGIC3, ITGB6, DBI, SCP2, PSMD4, SEC61A1, RAB35, DIP2B, RPL24, LNPEP, HSPA9, COLGALT1, SLC1A5, EEA1, C1QBP, STRAP, PGAM1, CAB39, TOR1AIP1, PSEN1, PSMB7, FBLN1, NAP1L1, CD44, PIP, EIF3CL, STX4, TSPAN8, RAB3D, DDX39B, RPS27A, PSMB3, SLC25A3, SRI, CALB2, GPD2, SQOR, NDUFV2, RAC2, HSDL2, SLC7A1, HK2, FKBP2, PIP4P1, RER1, GALNT2, RAP1B, PLG, AKR1B1, ATP6V0D1, PRMT1, RAB27B, GOT1, ZDHHC5, HACL2, ASNS, LAMP2, MSN, PFDN5, QSOX1, CTNNB1, SCAMP2, SPTAN1, ACAA1, RPL3, AHSG, PRDX6, BLVRA, FAM3C, HMOX2, RPL13, FTL, TXNDC5, CIT, MYO1D, PSMD13, SOAT1, MYL6, LIN7C, MUC5AC, IMPDH2, NSF, COX4I1, AIMP1, ALDOA, PTGFRN, LRRC1, PRC1, PSAP, TMX1, PPA2, SLC26A2, ARCN1, KARS1, ACTN3, P4HB, NUP93, KIF5B, TXN, SRP72, CYB5R3, ITGA2, DLST, GLRX, PPP3R1, GARS1, VAMP3, PMPCB, RPLP0, RPN1, GPRC5A, EHD1, NDUFV1, LASP1, CSNK2B, NQO1, PSME2, TWF2, PI4K2A, DNAJC13, GART, RAB22A, MTDH, LEMD2, ITGB4, HSPD1, SCRIB, TRIM25, HACD3, CISD2, CCT3, TUBB, ESYT1, HNRNPA2B1, CLIC4, DSP, ATP5F1A, HEBP2, GANAB, SFXN1, SEC22B, CALML5, EEF1A2, ACAT1, SLC12A7, CD46, CANX, GRSF1, COPS5, GUSB, MICOS10, SOD2, HSP90B1, RPS10, CTNND1, SLC35B2, TMT1A, UBA1, VPS29, ENOPH1, PHB1, COPA, YES1, TRAP1, PEBP1, MPZL1, ENPP1, DSG2, CCDC90B, SCARB1, DYNC1I2, PSMC5, ILF2, RPLP1, CNP, RPL14, GALNS, NSDHL, GNAI2, PIGT, VPS35, BASP1, KCTD12, SLC39A10, RPL32, CPPED1, ALG2, SERINC1, ACTB, ACADVL, ANXA1, CD81, LACTB, FLNB, LMAN2, SUN2, NPC1, CHMP5, GBA1, CHMP4A, PYGL, NONO, IVD, DDX5, TSN, SEPTIN2, EIF3E, SRP68, DEFA1, RPS4X, EIF3K, GNAS, YWHAG, SLC25A13, WARS1, HLA-C, PDCD6, SLC16A3, ACSL3, HINT1, LIN7A, ACTG1, PRDX3, LMNB1, PLBD2, GALNT7, PSMD6, CAPS, LAMC1, SMS, CMTM4, STXBP3, ABCC5, DDX19B, UGDH, HPRT1, CCT8, PDHX, RPS7, ATP2B4, AP1B1, TNIP1, AKR7A2, NUCLEOLIN, RPL18A, TLN1, PDP1, PRDX5, AP1G1, CLIC1, ATP6V0A4, ITIH2, CD47, CA12, GGCT, NCSTN, EIF4A1, ZDHHC20, PDLIM5, ACTC1, UQCRFS1, VPS4B, VCP, RPLP2, ATP9A, ACO2, RPS14, HK1, GAA, SDC4, ADH5, SERPINH1, CLEC3B, ABCC3, YKT6, S100A8, TM9SF4, LPCAT1, DCTN2, IGFBP2, KIF14, SDCBP, HNRNPH1, MFAP3L, NARS1, EIF2B5, IARS1, COPB1, DCTN3, CERS2, MACROH2A2, MZB1, NUTF2, PDIA4, ARF5, AP1M1, APEH, MYL12B, SARS1, MPDU1, S100P, ECH1, CAPZA2, AFP, KIF23, L1CAM, PSMC1, RPS9, JUP, GNG12, PLP2, PSCA, TNIK, SLC6A6, NENF, PGK1, RANGAP1, RAC1, HPCAL1, DNAJA1, EIF2B1, COPZ1, BAG3, CDK1, FSCN1, ECI1, ARF6, FASN, UQCR10, UBL3, RPL30, SYNGR2, HNRNPA0, TRAPPC3, EPHB4, DHX9, PGK2, TXNDC17, PDHA1, CKMT1A, GLOD4, CYB561, DDAH2, SLC5A3, LSR, RPL12, LMNA, HSD17B12, GPI, DNAJB6, IDH2, S100A10, TMEM109, GET3, SLC39A14, SOD1, COMT, RAB10, TMEM43, DCD, ARPC4, CNPY2, SYNCRIP, MARCKS, ETFA, MPZL2, NECTIN2, MT-CO2, ANXA5, RAB14, CAD, TOMM22, TK1, ALDOC, PPP2R1A, SLC39A6, LLGL2, ATP6V0A1, GLRX3, ISOC1, FKBP4, CELSR2, CCT7, F5, ARPC5, OPA1, UFM1, TMED5, APRT, SDHA, FLOT1, HBG1, TAGLN2, TSPAN15, MTPAP, ELOVL5, FUT8, ATP5PD, FABP5, TXNRD1, ST14, GNAI3, AHNAK, KPNB1, EEF2, CAND1, ERG28, RPL13A, ARL1, SLC6A14, DNAJB1, ERGIC1, TFRC, ATP2B1, IPO5, HSPA4, OXSR1, RPS18, CELSR1, PLCB3, STIM1, NDUFB9, PPP2CA, CAPG, TFAM, NCEH1, PRPSAP2, NHERF1, STAM, TCN1, ALB, CAPZB, PIGU, GPC1, CNPY3, SULT1A1, IGSF8, SNRPB, ARL8B, TUBB8, SERPINB6, PEF1, SLC25A5, LRRC8A, ATP6AP1, CYCS, NANS, LAMP1, CHMP2B, ERBIN, AP2A1, LGALS3BP, TPM3, ELAPOR1, RPS8, XRCC5, WBP2, ITGB1, PDCD10, ATP5F1C, NIBAN2, FN1, LAMA5, PIGS, MFGE8, SPAG9, CASK, RPL6, CDH1, EPHB3, VDAC2, SLC12A2, LONP1, PCBP1, FOLR1, IPO7, RAB8A, ABCF1, RALA, MANBA, STX3, H2AZ1, EXOSC4, NACA, RPS13, ATP6V1B2, ATP1A1, RPS16, RACGAP1, ATP2A3, LDHA, ADIRF, PZP, EIF3B, ERLIN2, HEBP1, TCP1, GSTO1, DCXR, RPS3A, CPD, VAPA, CAPN2, NRP1, GNA13, MRPL28, COX5B, PSMB6, ATP2C1, ARHGDIA, VBP1, HNRNPD, PSMD7, CEACAM6, SH3BGRL, STC2, REXO2, MAPK1, SLC5A6, TUBB6, RPL7, PEPD, GNG10, WDR77, NDRG1, PSMC3, RAB21, TMED4, DERA, CAP1, PSMA6, PABPC1, HIBADH, MARS1, SRC, SLC7A6, ANXA4, NDUFA8, NRAS, STX8, ITGA3, TARS1, PRPS1L1, RPS5, VTA1, TPD52L2, CLTC, STMN1, DHRS2, TMEM63B, PIEZO1, PRDX4, GNG5, ARPC5L, SDHB, ADGRG1, C3, SCAMP4, SPTBN1, COPB2, NUP210, EPCAM, KPNA2, LBR, RPS6, SGPL1, MYH9, ANXA11, HSPA1B, PAK2, DSTN, GSR, SLC25A10, PPIA, SNRPD3, ATP8A2, RPSA, TPT1, HSPE1, APOO, SUCLA2, GFPT1, RAP2C, EMC2, TUBB4B, TRPM4, MDH1, RAB2A, CD63, YWHAZ, PLXNB2, RUVBL1, FZD2, PLXNA1, RAB8B, ATP5MF, ERBB2, ADAM15, CD82, CEMIP2, NDUFB10, GLUD1, VASP, LRRC59, BCAM, PTPRA, MAGED2, HLA-B, TM9SF1, YWHAH, BSG, ACE, GABARAPL2, PRXL2A, FDPS, THSD4, DYSF, RPL27A, GALNT3, SFXN3, PARK7, FARSA, MTOR, PPA1, COPG1, PPP1CB, PIGK, SLC44A1, RPL18, MRPS31, EIF4B, DPP3, GDI1, SETSIP, ATP8B1, CTSD, FLOT2, ATP5MG, BAIAP2, FBP2, IARS2, TFG, CNNM3, ERMP1, HLA-A, GC, DECR1, NCLN, FLNC, HM13, SELENBP1, NCAM2, SYPL1, ATP6V1A, DBN1, RHBDF2, PCNA, PSMD11, CSNK2A1, OTUB1, ASS1, OCLN, TIMM13, PVR, EEF1D, RCN2, HEXA, ABCC1, PSMA2, TSG101, NME2, EIF2S3, ERP29, PITPNB, PHGDH, QPCTL, SERPINF1, NDUFS2, SLC3A2, PRDX2, EHD2, RHOB, RAB34, KLRG2, BRK1, MTCH2, MST1R, ETHE1, STT3A, SND1, A2M, RPS2, BCAT2, SLC19A1, SEC23B, ANXA7, CYB5B, COL18A1, XPNPEP1, BID, AP2M1, ZMPSTE24, RAB1B, S100A13, RAB5C, SUCLG1, HEXB, SRPRB, HSPA1L, TMEM87A, AKR1C3, TPD52, SCARB2, ADAM9, TIMM9, TMBIM1, UBE2L3, YBX1, CSTB, F10, GNAI1, MYO1B, SLC38A2, CLU, PSMB1, MYO1C, SERPINC1, CAT, GIT1, SLC7A5, PSMD2, GYG1, ELOB, ETF1, TSFM, MTHFD1L, MYDGF, TNPO1, CD276, GLG1, TPM1, FUCA2, UQCRB, GOLM1, SPPL2A, UGP2, ATP1B1, RAD23B, POTEI, SEC11A, EEF1B2, SEPTIN9, RUVBL2, GTPBP4, H3C1, SLC9A1, PYCR2, PAFAH1B2, LSS, SACM1L, TSPAN13, ABCD3, GSS, SEC24C, RAB31, SIGMAR1, TALDO1, KIF4B, CTSA, ALDH5A1, COPE, NOMO1, CCT4, ACLY, PPIB, IDI1, CHMP1A, TMEM94, PLSCR1, RPL4, IMMT, SPCS3, CTNNA1, ADK, RDX, PTK7, CLDND1, SAMM50, SLC25A4, TMOD3, CRTAP, RPL15, VDAC1, CALR, MLEC, APOD, GGT1, SEC63, DNASE1L1, NCKAP1, RPS12, TMED2, FARP1, PGD, RMND1, RP2, DDAH1, PCBP2, ENDOD1, IMPDH1, ERO1A, TMEM63A, PSMB2, CD151, CPNE1, MVP, SEPTIN7, SLC44A2, MRPL1, RALY, PALS2, CLPTM1, SLC1A4, MRPS7, NDUFS3, TIMM44, TMED10, PLSCR3, ADAM10, RPL8, RAB5A, RAB13, TMX3, MAL2, MRPL50, DHCR7, RRAS2, ALOX15B, DNM2, LIN7B, ARRDC1, ATIC, STT3B, LDHB, RPN2, RPS3, MRPL12, FKBP9, RPS26, BZW1, RETSAT, APOM, DNPEP, PEX11B, ATP5PF, SSRP1, ATP5ME, PDLIM1, STARD10, CPOX, B2M, CS, TGFBR2, ECI2, NDUFA9, CNNM4, ITGA5, PCMT1, PBXIP1, RHOC, DNAJB11, G6PD, TMEM106B, GRB2, ACTR3, MYH10, SLC35F6, HRNR, DLAT, ANXA6, APOE, HARS1, DPM1, PGM1, CHMP3, ATP1A4, DDX17, PDIA6, SLC29A1, DYNC1H1, LAMB1, APOB, EIF5, SLC38A1, EZR, UQCRC2, LRRC8E, PSMA7, AHCYL1, GALK1, CPT2, NUCB2, YWHAE, ATP6V1B1, APLP2, ACOX1, TM9SF3, GCN1, HYCC1, DDT, ACTN4, HLA-DRB5, ECE1, DHRS7, PROM2, SACK1H, RTCB, NHERF2, HMGCS2, TKT, LAMTOR5, PNP, PSMB9, HSPA8, PCYOX1, SLC6A9, UBE2V1, CYRIB, TFF1, ERP44, RNASET2, MBOAT7, DPP7, SAR1A, KRAS, LGALS3, VCL, TUFM, DPYSL2, BROX, DYNLRB1, MRPS5, FAM234A, STOM, CLTA, HGS, VDAC3, UGGT1, MARCKSL1, NDUFB11, HNRNPA1, CKAP4, LTF, TOMM5, RAB18, SH3BGRL3, GSTP1, WDR1, TMSB4X, MANF, PSMB5, CPNE3, SKP1, PC, GLB1, EIF4G1, ILF3, IDH1, YARS1, ACTN1, COX6C, TM9SF2, GDI2, PAFAH1B3, RPS19, CHMP4B, VIM, CORO1C, ABI1, DARS2, PTBP1, GBE1, CALM3, MRPL13, DCTN1, SORT1, RDH11, RPL22, ATP5F1B, MAGT1, PRKCSH, HSPB1, M6PR, ITGB5, ARL6IP5, CSE1L, ALDH6A1, MRPS15, MDH2, CDCP1, CPT1A, NIT2, DLD, APP, SSBP1, NDUFB3, H2AC11, CCT5, GNB4, EGFR, ATL3, DPM3, CYB5A, SUPT16H, ATP1B3

Column: 41598_2026_64286_MOESM2_ESM.xlsx-231BR_vs_231-Unnamed_2; 41598_2026_64286_MOESM2_ESM.xlsx-231BR_vs_MCF7-Unnamed_2; 41598_2026_64286_MOESM2_ESM.xlsx-231BR_vs_361-Unnamed_2
Genes (773): TMED4, OXSR1, ITGA6, CAP1, SLC25A11, TM9SF4, EHD1, PRDX2, LSR, S100A10, SLC17A5, EEF1B2, RAB8B, AP1G1, TLN1, GBA1, LGALS3, SULT1A1, NDUFB9, GCN1, UQCRB, ARL8B, VDAC2, ITGB1, PCBP2, HGS, TMEM33, ERP29, PSMC1, FTH1, TPM1, PRSS23, HSP90AA1, ATP2A2, RAB18, RAB23, PSMB7, ARL6IP5, CSTB, CCT5, PCBP1, PLXNB2, AGPS, RPL27A, CLPTM1, CD151, GLOD4, DHX9, EIF4G1, USP5, IDH1, SUB1, GSS, ECE1, KPNB1, TAGLN2, SH3BGRL3, SUN2, MYO1B, MVP, APOM, NONO, NUCLEOLIN, DARS1, SLC29A1, ZDHHC5, TFG, TOR1AIP1, CCT3, TMEM43, GLUD1, MYO1D, RAC1, PDIA3, ITGB5, THSD4, PGRMC2, PYGB, GNAI3, ATP5F1D, CAPZA2, RUVBL2, SNRPB, ACTR3, PDCD6IP, PIP4P1, DPP7, CS, CPT1A, TPM3, ANXA5, THBS1, ERO1A, TXNRD1, RAC2, FARSA, ENDOD1, ARPC1A, CXADR, RPS19, RPLP1, FLOT2, TOMM40, DSTN, STT3B, LNPEP, GLRX3, PCYOX1, RAB5C, NDUFS3, EIF3L, NCAM2, PLCB3, SDC1, C1QBP, HPCAL1, DLG1, DNAJA1, HNRNPC, RAB14, RPL7A, PSMA3, ATP5MF, PSMD3, LMAN2, MOGS, HNRNPK, ACTC1, ANXA3, RAB11B, AKR1C3, PPP1CA, AP2B1, ATP5F1B, TGOLN2, PLP2, CSNK2B, PSMD11, ARPC5L, HACL2, SEPTIN11, PSMD13, DPM1, FTL, MRPL50, CPD, CNDP2, GSTM3, PHB1, DDAH1, ITGB4, CLTA, COX5A, EEF1E1, EIF3A, F5, CD81, HK1, RTN3, ATP6V0D1, ATP1B3, GARS1, PSMA1, RPS6, CKAP4, FLNC, RAB35, NCSTN, UFM1, FASN, NCLN, PSMB6, ETF1, PARK7, CD47, PDCD6, PTGFRN, CD82, SLC25A6, SYNCRIP, UBA1, RPS4X, CALM3, RPS12, ATP5F1A, ACTN3, B2M, TUBB, RPN1, SSR1, APOH, MTHFD1, RPS10, CAPN2, TMED10, UQCRFS1, RPL12, HM13, C3, HEBP1, CDC42, RPL7, GOT2, MYL12B, ATP1B1, RAP2C, GNAQ, YWHAH, EIF4A1, TARS1, VIM, TMEM106B, RPL6, CALU, RPL8, AP2A1, GAPDH, RALB, SETSIP, FLNB, PRDX1, RPL15, CFL1, AKR1B1, HSPE1, EEF1A1, CYFIP1, SAR1A, HSP90B1, IMPDH1, FLNA, NAPA, COX6C, GNB2, H2BC12, PAFAH1B2, COPA, RPL11, LLGL2, LGALS3BP, ADGRE5, TXNDC5, GGT1, ERMP1, RPS3, RPL13, TCP1, DNAJC11, RPS13, H3-7, TUBA1A, HSPA9, CLIC4, TUBA4A, F11R, PRDX6, RPL10A, NDUFB4, SKP1, ARF4, TMEM63A, SFXN1, CYB5B, RPL23, ATP6V1G1, H2BC11, CD276, CHMP4B, ADAM10, KIF23, MTOR, PDIA6, YWHAQ, STMN1, ANXA11, DHCR7, ARPC1B, CANX, RPS27A, PSMD1, HSPB1, RAD23B, PSMA7, PIGT, MYADM, MYO1C, PFKL, NUTF2, ANXA6, ENO1, RPS3A, RPS16, AP2M1, PSMB3, BRK1, ATP2B1, SLC2A1, GNAI2, PSMB1, ATP6V0A1, H2AZ1, SCARB2, NME1, H4C1, MYH9, YBX1, MAPRE1, CHMP3, A2M, RPL3, BSG, HYOU1, BANF1, SEPTIN2, PEBP1, PMPCB, SLC35B2, GNG12, MYH10, NIBAN2, EEF1G, BASP1, ADH5, CSNK2A1, ARPC4, APMAP, BCAM, PSAP, PGD, PSMB2, S100A13, MT-ATP6, IQGAP1, PSME1, GIT1, RPS2, UQCRH, WDR1, HNRNPA1, STOML2, TXN, MARCKS, MDH2, RPL10, COX7A2, CHMP5, RACK1, GDI2, UQCRC2, PSMA4, SLC25A5, SERPINH1, LAMTOR1, NPC2, PAICS, SSR4, ERP44, SAMM50, ZMPSTE24, GSR, MTHFD1L, EMC1, SLC25A1, PKM, FKBP2, EEF1D, AFP, SYNGR2, AHCY, PFN1, MT-CO2, NRAS, ARL1, NPM1, PRDX3, SIGMAR1, UBE2N, CAPN1, PVR, COPG1, MYH14, ACTB, RPL35A, ATP5ME, ALDOC, ANXA7, S100A6, HSPA4, SLC25A24, SDCBP, YKT6, CAPZA1, AIMP1, SCRIB, CNP, YWHAE, ABCC1, H1-4, HSPA8, PSMD14, OLA1, GNB1, ATL3, AGR2, RER1, PI4K2A, RAB7A, GPI, THEM6, ITIH2, FLOT1, MAN2B1, PLSCR3, TUFM, RAP2B, PSMA5, SCAMP2, APRT, HPRT1, CHP1, DBI, RAB5B, GNG10, YES1, LIN7C, APOE, KPNA2, ACTN4, RAN, RAB6A, TMED9, MAN2A1, ADAM15, HSPA1B, IVD, SLC44A2, UQCRC1, PSMC6, M6PR, TKT, HLA-A, CDC50A, S100A11, LRPPRC, HINT1, RHOC, HNRNPF, EPHX1, PRKCSH, PLG, SERPINF1, CD46, RPL19, PPP3CA, NCEH1, LAMP1, MFGE8, GLO1, COPS3, ALCAM, APOD, ANXA1, GSN, LMNA, MLEC, CLTC, VAMP8, FUT8, TMEM109, HADHB, ACTG1, PPIA, PSMA6, LRRC59, DYNC1I2, SLC16A3, VDAC3, DLST, SERPINC1, TM9SF1, VASP, EZR, DERL1, PGAM1, RPL13A, TM9SF3, SARS1, TMEM205, RAB21, CD59, VPS35, PSMD5, ITGA3, LAMB1, SFXN3, RALA, PIGS, CCT7, PSMD2, SEPTIN7, RPS11, LAP3, TPI1, G6PD, S100A16, ADK, SEPTIN9, H2AC11, DCD, GNA13, COX4I1, NECTIN2, MYO6, PPP3R1, PGK1, SPCS2, ECH1, RAP1B, ARPC2, STX4, NPC1, HNRNPM, LASP1, VCL, DDT, EIF5A, CYB5R3, TECR, RPS5, U2AF2, ARF6, TRAPPC3, RPS9, GRN, RRAS, DBN1, H3C1, HEXB, DPYSL2, HSPA5, APEH, PRKCA, CALR, TMX1, RPL14, DDOST, FAM3C, ATP6V1A, EEF1A2, ANXA4, TOMM22, IMMT, ADRM1, MBOAT7, CD9, NSDHL, ERLIN2, RPS26, MYOF, RAB1B, AGRN, SLC25A3, NDUFA5, TUBA8, RPSA, NAMPT, VDAC1, PAFAH1B1, MTDH, CAT, LTF, ACTR2, LMAN1, DECR1, UBE2V1, LDHA, NDUFS1, DDX39B, TACSTD2, SRPRB, PTCD3, RPL18, AHSG, STX8, DYNLRB1, SEC22B, RPLP0, BCAP31, HTATIP2, EIF4B, IMPDH2, ATP2B4, FN1, GSTO1, SNAP23, PACSIN3, MOB1B, ERGIC1, GOLGA7, DSP, TPM4, COL18A1, RP2, GDI1, KARS1, ST13, GNAS, GPD2, RPS8, LAMC1, NAP1L1, TFAM, WARS1, TRAP1, ARF3, TFRC, RACGAP1, NUCB2, CCDC47, RPL18A, STOM, CCT8, ATIC, VCP, ITGA5, PAK2, NRP1, RPL24, ALB, WDR77, RPN2, PHB2, SPTAN1, VAPA, CASK, LAMTOR5, ALDH9A1, TM9SF2, ESYT2, EEF2, NME2, PRDX5, ENPP1, DNM2, TPD52L2, CTSD, PLSCR1, POTEI, TUBB4B, SRI, YWHAG, UGP2, ITGA2, UROD, ATP5PB, DAD1, RPLP2, ATP5MG, IGF1R, IDH2, ECHS1, ATP5F1C, PSME2, PAFAH1B3, CPNE3, RPS7, CCT2, MAP1LC3B2, YWHAB, SOD1, PODXL, PRDX4, SEC61A1, AHCYL1, PSMB4, COX5B, HSPD1, CNPY2, PDCD10, PDIA4, SLC7A5, SYPL1, GSTP1, HNRNPA2B1, P4HB, PABPC1, ESYT1, RAB10, TMED5, ATP5PF, MACROH2A1, AARS1, DNAJC5, PPA2, RAB2A, MYL6, CHMP1B, LDHB, ANXA2, ALDOA, HBD, BAG3, PPP1CB, ATP5PD, AHNAK, RUVBL1, CTNND1, DDAH2, SDHA, SERINC1, CCT4, MPDU1, ARPC3, GFPT1, PPIB, CCT6A, MDH1, ACLY, HABP2, PLXNA1, SLC30A1, DDX3X, CLIC1, LRRC8A, STT3A, PLEC, TPBG, PSMB5, RPL4, GANAB, GART, HSP90AB1, ARPC5, SLC1A5, CAPNS1, F2, ACTN1, MSN, ITGAV, NPTN, HNRNPU, SSBP1, TNIK, RTN4, YWHAZ, MICOS10, QSOX1, PSMC3, CD63, STXBP3, TMED7, DPM3, LAMP2, ATP1A1, HEXA, BLMH, SLC3A2, BLVRB, CD58, JUP, DYNC1H1, TALDO1, PRXL2A, TMSB4X, SCAMP4, ECI1, PGRMC1, RPS18, PSMD8, SPTBN1, XPNPEP1, MPZL1, VAT1
